Gene lists read by software from the paper's tables and supplementary files (Rummagene). Names were converted to human gene symbols, whatever the organism studied; row order is not kept.

Genes (26): CCL2, CCL3, CCL4, CCL5, CCL7, CSF1, CSF2, IL10, IL13, IL17A, IL18, IL1A, IL1B, IL2, IL22, IL27, IL3, IL31, IL4, IL5, IL6, IL9, LIF, TGFB1, TNF, VEGFA
Column: bloodBLD2021012561-suppl1.pdf-0-Unnamed_0; 10.1182-2021012561_bloodbld2021012561-suppl1.pdf-0-Unnamed_0
Caption: Click here for additional data file

Genes (8): IFNG, IL10, IL1B, IL2, IL4, IL5, IL6, TNF
Column: bloodBLD2021012561-suppl1.pdf-1-Unnamed_0; 10.1182-2021012561_bloodbld2021012561-suppl1.pdf-1-Unnamed_0
Caption: Click here for additional data file

Paper: PMC9507007
